Paper: PMC12684931
Gene lists read by software from the paper's tables and supplementary files (Rummagene). Names were converted to human gene symbols, whatever the organism studied; row order is not kept.

Column: mmc2.pdf-3-gene
Genes (26): AIF1, BASP1, C5AR1, CDKN1C, COTL1, CST3, CTSS, CXCL8, FCER1G, FCN1, G0S2, GNLY, HBA1, HBA2, HLA-DRA, IER3, IFITM3, LST1, LYZ, MS4A7, NAMPT, S100A8, S100A9, SAT1, SERPINA1, SLC11A1

Column: mmc2.pdf-4-GZMB
Genes (30): AQP3, CCR7, CSF3R, CTSG, CXCR1, CXCR2, DDIT4, FGFBP2, IL6ST, IL7R, ITGAL, LCN2, LEF1, LMNA, LTB, MAFF, MAL, NOSIP, PRF1, RCAN3, RGS1, SOCS3, SPON2, TFRC, TLR2, TNFAIP3, TSHZ2, TYROBP, XCL1, XCL2

Column: mmc2.pdf-5-PLP2
Genes (25): ARID5B, CCL5, CD8A, CD8B, GZMA, GZMK, IL32, IL7R, JUNB, KLRB1, KLRG1, LTK, LYAR, NCOR2, NELL2, NKG7, PHACTR2, RGS1, RORA, RTKN2, SLC4A10, STAM, TRADD, TTC39C, TTN

Column: mmc2.pdf-6-NUCB2
Genes (15): BANK1, CCR7, CD74, CD79A, HLA-DQB1, HLA-DRA, JCHAIN, MS4A1, MZB1, NOSIP, OXNAD1, RPS12, RPS8, STMN1, TOB1

Column: mmc2.pdf-7-gene
Genes (10): ABI2, ACTG1, ACTN1, GSN, ITGAM, ITGB1, LIMS1, PAK1, PFN1, VAV3

Column: mmc2.pdf-8-Unnamed_0
Genes (9): BRD4, POLR3A, SP1, SP3, SP4, TF, ZBTB7B, ZNF148, ZNF263
